Paper: PMC12129942
Source: Rummagene, which extracts columns of genes from supplementary tables. Genes are given as human symbols even where the study used another organism, and not in the table's order.

Column: Table1.xlsx-Table_S2-Table_S2_List_of_quantitative_characters_and_integer_coding_qualitative_characters
Genes (12): BBS9, C12orf57, C2, C3, C4A, C5, C6, C7, C9, PLAC8, SUPT20H, TBL1XR1
